Paper: PMC11816350
Gene lists read by software from the paper's tables and supplementary files (Rummagene). Names were converted to human gene symbols, whatever the organism studied; row order is not kept.

Column: animals-15-00459.nxml-Table_2-Gene_Name
Genes (9): RPL4, KCNJ13, MMP13, SLC7A7, APOA1, SLC9A3, LPL, APOA4, IL10

Column: animals-15-00459.nxml-Table_8-Item
Genes (9): IL10, MUC2, APOA4, MMP13, SLC9A3, LPL, KCNJ13, APOA1, SLC7A7
